Paper: PMC3826595
Gene lists read by software from the paper's tables and supplementary files (Rummagene). Names were converted to human gene symbols, whatever the organism studied; row order is not kept.

Column: 1471-2164-14-736-S2.xls-Sheet1-Unnamed_3
Caption: heat map for these genes indicated the unique gene expression levels in yHCC, with **2**  Additional file 2: Table S1Top 50 genes down-regulated in yHCC patients (q < 0.05, Young HCC vs. elder HCC)  Click here for file
Genes (46): CPN2, TMEM37, OGDHL, DUSP16, F8, DHRS4, MIMS2, ANXA10, SAR1B, GFOD1, BTD, AASS, CFL2, ADRB2, GPM6A, OXNAD1, RAMP3, RAPGEF2, GSTK1, EHHADH, SLC25A30, SULT1B1, ADRA1A, HIGD1A, CMBL, AR, IMMP2L, CLYBL, CYP7B1, CDC14C, MASP2, S1PR1, RIDA, RCL1, CDC14B, NUDT6, ZYG11B, CFI, GATD3, QDPR, TMEM176B, PI4K2B, CYYR1, ECM2, HADH, LDHD

Column: 1471-2164-14-736.nxml--Gene_symbol
Caption: heat map for these genes indicated the unique gene expression levels in yHCC, with **2**  ESC genes overexpressed in yHCC patients (q < 0.05, Young HCC vs. elder HCC)C1orf106CAD*CDC25ADEPDC1B*DNMT1*DYNC1H1EIF3DETV4chr17q11.2*FANCIFKBP14GLS*GTSE1*HELLS*HIC2*ILF3KPNB1*LIG1LOC388796*LZTS2MAPKAPK5-AS1MATR3MGAMYLIPNAP1L1NPEPPS*NONOP15RS*PRPF19RAB34*RCC1RPS8SART3*SMARCA4SMARCC1SNHG12SPATS2SPINT1 (HAI-1)*SSRP1TFCP2TLE3TMED3TRIM11TRIM59WHSC1ZBED4ZNF711
Genes (27): NAP1L1, KPNB1, SPATS2, ZNF711, TMED3, TFCP2, INAVA, DEPDC1B, RPS8, NPEPPS, GLS, NSD2, MYLIP, SART3, CAD, FKBP14, MGA, EIF3D, SMARCC1, TRIM11, RAB34, ETV4, TLE3, MATR3, RPRD1A, ZBED4, TRIM59
